Paper: PMC13523946
Source: Rummagene, which extracts columns of genes from supplementary tables. Genes are given as human symbols even where the study used another organism, and not in the table's order.

Column: KVIR_A_2723631_SM1463.docx-0-Marker
Genes (15): C5AR1, CCR2, CCR5, CD177, CD4, CEACAM8, CX3CR1, CXCR2, CXCR3, CXCR4, FCGR1A, ICAM1, ITGB2, MME, PTPRC

Column: KVIR_A_2723631_SM1463.docx-0-Marker_1
Genes (11): ANPEP, CD14, CD24, CD274, CD36, CD44, IL7R, PECAM1, SELL, SPN, TFRC
